Paper: PMC12721125 (part 127 of 164)
Source: Rummagene, which extracts columns of genes from supplementary tables. Genes are given as human symbols even where the study used another organism, and not in the table's order.

Column: peerj-13-20467-s006.xlsx-c5_go_v2023_2_Hs_symbols-Unnamed_640
Genes (244): KAT6B, RUFY3, SF3A1, LRRC55, RBM15B, PLA2G10, OPTN, ZPBP, HLA-C, VAMP3, NEU4, GRPEL2, MS4A1, SOCS3, HLA-E, SPOCK3, RB1, HES3, PHOX2B, LCT, SYK, RAD54L2, NTS, ZAP70, GPLD1, SYT5, TUBG1, RFPL1, TENM1, TINF2, HLX, SRC, NEUROG1, RAG1, MAP3K12, WNT3A, NOG, ZNF322, NOMO1, PGLYRP2, PNPLA3, RAB6C, HCAR2, LY96, SPATA7, GPR62, GPI, ZZZ3, HSPA5, GRM7, IRX5, LMNA, TRIM4, OSBPL3, PTPN12, GTF2H4, SIX6, NDNF, PPM1D, MVK, PDE9A, RRAS, RAB11A, SLC7A11, GML, IHH, MDM4, SETMAR, RABEP1, HSP90AA1, UGGT2, MOV10L1, SLC17A9, NFATC4, PLK4, NOS3, MAPT, FOXB1, TMEM106B, MTRR, OR5C1, PLPP6, PCDHA2, UBE2E2, QKI, KRAS, MYDGF, PTGES, WASF1, TMEM176A, TICAM1, PAFAH1B1, TRPC5, OFD1, TMOD3, KCNN1, MYCBP2, RAB27B, SAA1, FARSB, PPIB, IFT172, MYO18B, REG3A, SLAMF8, ORAI2, IL1RN, ONECUT1, PXK, KLRK1, NUBP1, PSMB7, SERPINE1, PPP1CB, SMAD1, PROX1, P2RX2, MECP2, SCT, UBC, LILRA3, SLC23A2, HLA-DRB1, ROS1, MT-CO1, LAMP2, PPIAL4F, GSK3B, RNF112, RNF8, TP53, LARP6, SNRNP40, TRAF3IP2, PSAPL1, SORT1, GRIN1, LRRK2, WNT7B, RSAD2, THRA, PKM, PRELID1, P2RX7, SOCS1, GFPT2, NMNAT2, LRG1, IL6ST, ZBTB16, RDX, SLC30A1, LYPD8, P2RX1, VAMP4, GNAT1, SERPINF2, GUCY1A1, LRCH1, SPAG5, JAK2, LIF, H1-8, PICALM, SORCS2, NABP2, VWA1, IL31RA, KCNH2, S100A8, RYBP, HMGN5, IL4, MYD88, SLC17A8, NOP14, OR5D16, NFASC, RIN3, GPR50, HEXA, IL13, ROCK2, RPL27A, LYG1, NSUN5, TBXA2R, ODAD3, POLA2, KCNAB2, IFIT1, RAP2A, KIRREL2, IQSEC3, RAPGEF2, TAS2R39, TPD52, PLA2G1B, HOPX, TCIRG1, USP9X, KRT40, SDE2, PLSCR3, POLR1A, H3-5, UPF3A, SULT1A3, SERINC5, LHX5, SPRR2E, GOLGA8R, KCNQ3, SPRY2, MAGED1, PLA2G15, HLA-DRB3, PKNOX1, MMP17, RRM2B, ST13, PLD6, SHISA9, FAAH2, PLEKHO1, SLC25A27, RHOQ, RALBP1, STX10, GPR37L1, OR11H6, LHCGR, NEUROG2, POLR1H, NDUFA7, OPA1, PARP14, SLC6A8, FZD5, TUBB3, PIM3, RAD9A, INTS13, SPEF2

Column: peerj-13-20467-s006.xlsx-c5_go_v2023_2_Hs_symbols-Unnamed_641
Genes (242): SARM1, PPP1CC, RREB1, IL4, KCTD11, PLSCR4, SIPA1L1, GSN, SYT7, HSPBP1, IFNG, TESK1, PSMA8, LYG2, GPLD1, NDST1, PPIAL4G, ZPBP2, RAB2A, RIT2, RAC2, HDHD5, MYCBP2, NPAP1, ZBTB21, WDR47, RAG1, RALA, TPD52L1, S100A9, LPIN1, GSK3A, HLA-DRB4, LDLR, PALM3, PROX2, IL33, SPAST, PLSCR1, THY1, MT-CO2, P3R3URF, NEUROG3, ITGA2, GPR68, LTBP1, RAMP2, TP53INP1, KMT5A, MYLK3, FZD9, PPARG, SERPING1, FASTK, RPL28, NCBP1, NFE2L3, OGG1, SRMS, SLC22A17, NUCKS1, KEAP1, GUCY1A2, HMOX1, IKBKB, WRAP53, SERPINE2, RTKN, H3-7, SETX, PREX1, OR5D18, GPR65, GOLGA8S, SLAMF9, SEH1L, KCNH3, RAPGEF3, NOS3, STAB1, TMC1, SOS1, OR5D13, SPA17, PPME1, HLA-F, RBM46, OR11H7, WNT5A, SULT1A4, GRN, MSH2, OSBPL5, MED1, MARK2, MYF5, USP22, VIM, SPATC1L, SLC30A10, JUP, RBX1, SPEM1, TMEM176B, LIF, POLR2A, LILRA4, CDC50A, PIK3AP1, PIM2, TAP2, NFATC4, MAP3K13, RGMA, MYOCD, ZBTB1, PINK1, PI16, LRRK2, SERPINA12, SALL1, SLC25A46, PLOD3, SF3A2, PNPT1, GRIN2A, RFLNA, VAMP4, RSAD1, PLA2G2D, VAPA, PARP16, PTPRJ, NOMO3, NFE2L1, SKI, RAB10, TIRAP, TMOD4, TSLP, IL13RA2, KRT5, NTRK2, GPR12, TCF21, NUP62, TRIM40, MAGED2, HMCN1, SMARCA1, STX11, TUNAR, RAP2B, PLA2G1B, GTF2H5, UBE2E3, LHFPL5, MMP12, ZNF365, FABP1, NOTCH1, SNRNP48, WASF3, GNAT2, PTGS2, ONECUT2, LRP2, LAMTOR1, HP1BP3, SLC18A1, SOCS5, IRX6, IL4R, RUNX1, PLPPR5, PLA2G10, UBD, KSR1, TUBG2, MARCO, PSMB8, RNF113A, HEMK2, PLEKHA1, NEMF, P2RX7, LYN, P2RX3, IQCF1, UGT8, LIN7C, PKN1, SCTR, OR10J5, MMP24, POLB, GGT1, LRIG2, SQSTM1, LAT, SLC8A2, RAP1A, QRSL1, ORAI3, RHOU, ODAD4, KCNK2, RAB8A, KIT, HSP90AB1, TAS2R4, HLA-DRA, NDNF, RPS3, SPTA1, TRAF5, RTN4, REG3G, RPL23, RAB11B, TICAM2, ORMDL3, SLC25A28, IL7, PPL, SORL1, GMNC, PCDHA3, SPRR2F, PDGFA, LYST, HLA-E, HES5, HEXB, SLC6A9, KCNN2, PLOD1, MEIOC, PICK1, NEUROG2, FOXC1, MYO1E

Column: peerj-13-20467-s006.xlsx-c5_go_v2023_2_Hs_symbols-Unnamed_642
Genes (242): KASH5, HDLBP, TMEM178A, RPS6KA6, SLC30A2, NEUROG3, LTF, RBBP8, NCBP2, POLD1, PAFAH1B1, HMCN2, TLR3, MMP13, G0S2, SALL4, GPR137, NUS1, PINX1, RSBN1, ZFYVE9, RAD21, OSBPL7, STX12, LRP1, SYAP1, RUFY3, PLAA, P2RX7, PSME4, KMT5B, VPS13B, PCDHA4, MKI67, SLC39A12, WNT5A, PSMB9, TF, KDF1, PIP, TRAF6, NDP, HGD, HSPA2, RAP1B, SPTAN1, PREX2, HPRT1, TNF, NOTCH1, MYD88, SRPK1, TRIM41, ZSCAN2, PTH, SERPINE3, PLA2G3, NAAA, MAP3K4, SKIL, VAMP5, SPEF1, GPRC5B, PIGR, CRIPTO, OSBPL6, NAB2, PLK1, LRP3, SLC8A1, HSPD1, NOTCH2, HLA-DRB5, TUBGCP2, IL7R, PPFIA1, PARP14, PLXNB3, RFLNB, SPC24, POSTN, GOLGA8T, ZBTB16, P2RY1, H2AZ1, PPP1R12A, HLA-F, TARBP2, GSK3B, LTA, NFAT5, RALB, SNRNP70, SLC25A29, RCHY1, RELA, KITLG, TWF2, LIPA, PLA2G2D, RNF112, TAS2R40, MED10, RGN, HLA-G, GNAT3, NUMB, MYO19, SOX9, SRC, TTBK1, LATS1, PDGFB, MSTN, KCNN3, XBP1, NEURL1, SF1, LRP5, SERPINH1, GTSE1, NFE2L2, GRP, MT-CO3, PML, GMNN, SF3A3, RBMY1B, PLPPR4, POLR2B, SPEM3, MYO3A, IL6, OR5F1, RUNX3, OR11L1, S100G, IGL, MYF6, LACRT, VANGL2, IKBKG, TPI1, RSU1, KHDC3L, FABP2, NDST2, PMEPA1, NUP93, ISL1, PPIAL4H, NFIB, OR5D14, MNAT1, SLC12A2, GPRC6A, PATL1, OPA1, NOMO1, LDLRAP1, VSTM5, SF3B3, METTL1, LIFR, PLOD2, RPS6KA4, S100A12, RAB11FIP1, SYT8, PIK3CD, MARK2, LYZ, TIGAR, LYPLA1, SMG9, RANBP3L, IL1A, KCNH4, RABEP2, SEPTIN6, TMC2, STAB2, LYPD1, MYO18A, NOSTRIN, SLC11A1, PIAS3, RAB11A, PRRX1, H3C1, SPRR2G, HLA-DRB1, LILRA2, RACK1, PPP1CA, SLC26A11, SLC18A2, SAXO1, GPHRA, RAB2B, HAP1, RASA1, OSR1, GRIN2B, SPACA4, LILRA5, P2RX4, UBE2A, DRC9, NPAS1, RPL29, IFT57, PTPRS, SCX, RNF114, NPAS2, TPCN1, RAP2C, FOXC2, SLC8A3, KDM1A, GPR150, FBH1, WNT7A, IL17A, ODF2, SORT1, UMPS, TNIK, HOGA1, RHOV, PPP1R10, ILDR1, WFS1, LAPTM4B, MAGED4, HES6, UBE2F, ITGA3, SOST, MATCAP1, KRT6A

Column: peerj-13-20467-s006.xlsx-c5_go_v2023_2_Hs_symbols-Unnamed_643
Genes (238): TRAF7, PTX3, SKOR1, REN, GNAZ, SETD2, METTL14, S100A14, NFATC1, TRIM42, PIK3CB, PATL2, ROGDI, HEXA, KDM4A, TAF1, PKD2, RASIP1, TMCO1, PPIB, ZSCAN21, IL6ST, S1PR1, LIG4, PODXL, HGF, RARA, KDM1A, SP100, SLC15A4, RPL3, ILK, SLC9A1, INPP5F, GPR137B, NBN, LAPTM5, TPCN2, G2E3, FBP1, PPP1R26, NPC1, RGP1, RYR2, NUPR1, NFE2L2, TINF2, PLA2R1, OR12D1, TNFSF14, PLOD3, NFIB, NCK1, MED11, MAGED4B, LIPK, LYPLA2, RAN, HSPE1, SPAM1, SLC18A3, SLC9A6, RAB31, LYZL4, GNAI1, SAMD1, ITGA5, PRRX2, TUBGCP3, LEPR, TPM1, PLA2G4A, NPAS4, MALT1, GPRC5B, GRIN2C, SNRPA, KCNN4, SF3B1, NFIC, VASH1, HDAC2, IKZF3, MYO3B, ZBTB46, PLA2G3, RCL1, P2RY12, POU4F1, RIN1, MYOD1, LILRA5, PDGFRB, INA, RALA, GPT, PTPN11, SF3B5, HPDL, ZACN, VPS45, RAB11B, PACS2, RUNX1, NCBP3, MT-CYB, HLA-E, HMGB1, UPP1, GRAP, MYOCD, PKM, RYK, KCNA1, HES7, PLN, SLC25A3, MMP2, TLR4, LSM10, HLA-G, LTB, PRIM2, KRT6B, FOXE1, HAND2, POLD2, NDRG1, RAP1A, SLC12A4, NOTCH2, NPIPA1, POLR2C, LRRC15, GPR155, MYO3A, LILRB1, WNT7B, PPP1R12A, XDH, WDFY3, PANK2, SGMS1, KCNH5, TAS2R41, MAP3K5, MTOR, SAXO2, LCK, MLF1, RABGAP1, HRG, SAXO6, OPHN1, RAB11FIP2, SPIN1, HFE, IL17RD, SLC29A3, NAGK, GSR, SPRR3, TNN, IQCN, SERPINF1, STX16, MOB1A, POLR3A, RPS6KA5, TMEM182, TEAD2, KLHL31, NOTO, OAS1, FABP3, TASL, OR5D16, YTHDF1, TAFA4, SPEF2, LYN, PSMC1, SLC8A2, SLC30A5, OSBPL7, RSBN1L, OFD1, NOMO2, P2RX5, LRP5, NUMBL, P2RX7, UBE2G1, H3-3A, OTOP1, TXN, PKHD1, GRPR, OTULIN, RNF115, SPC25, SRCIN1, ZMYND8, SOSTDC1, PPP1CB, PARP16, UBE2B, SEPTIN4, PMVK, PPIA, PCDHA5, RBX1, STAP1, KIAA0586, SMO, PLS1, ISL2, NDST3, PIK3CG, RAPGEF2, VAMP8, MAS1, PLCG1, SRI, SERPINI1, GOLGB1, H3C10, PTCH1, UBB, ILDR2, SRPK2, RGCC, TFRC, RRAS, KMT5C, HSPB1, REV3L, IGBP1

Column: peerj-13-20467-s006.xlsx-c5_go_v2023_2_Hs_symbols-Unnamed_644
Genes (242): TYRO3, NAGS, HEXB, HTATIP2, MOB1B, GNAI2, SLC2A13, LYPLAL1, HTRA1, HMCN1, HGS, GRIN2D, REC8, MED12, SOX11, OBP2A, SLC8A3, SERPINF2, PPID, OTOP2, TLR7, GPS2, VIL1, GNB1, PARP9, IKZF4, RBM15, KCNA10, NPFF, PDHA1, NFATC2, ZDHHC8, P2RX6, RERG, PLCB1, TJP1, PPP1R9B, GSDMA, PCCA, WDR47, SPAG17, PTPN23, RARRES2, UBE2C, NGEF, MAP1B, OR5D18, HDAC6, KDM4A, LRRK2, MYOD1, SPRR4, RARS1, RAP1GDS1, LIPM, LAT, PIK3R1, STK11, TRAIP, OVOL2, FOXF1, IL7, RAB11FIP1, NGDN, FABP5, PJA2, TGFA, PABIR1, KRT6C, H3C11, TBC1D24, MYO6, KEL, SPN, SERPINA3, ITGA8, SLIT1, SPTBN5, SLC9D1, RABL2B, RHBDD2, TNNC1, SLC30A7, TPM2, LSM11, RAPGEF2, KCNQ1, LARGE1, IMMP1L, ZBTB7B, PLA2G5, SLC9A8, GPT2, LILRB1, S100A10, SGMS2, RIN2, SRR, LYZL6, RAP1A, OR5H1, SFN, PLXNA1, IL19, S1PR2, PKP1, ROR2, SAP130, RUNX3, LZIC, GPR15LG, IRAG2, SCTR, OSBPL8, PMCH, WT1, VTI1A, GRAP2, PLSCR1, LTC4S, PTGDR, PLD6, PTF1A, KCNH6, HEXA, KIAA0753, TLR6, STATH, TRIM43, RAB37, KNG1, RPL30, KNDC1, IGF1, MKRN3, TUBGCP4, GOLIM4, LHFPL4, RAN, TNR, SERPINI2, H3-3B, INCENP, SPAG9, NFS1, MYOZ1, INPPL1, UCHL1, NFIL3, SPDL1, HAP1, ZC4H2, TEK, UPP2, SLC18B1, NOMO3, RHBDD1, PRDM1, PAX2, TRAF2, MASTL, TBK1, XIAP, PUM2, SKOR2, MMP3, IST1, SPIN2A, NR1H2, NCK2, MYO3B, MAP3K7, SOS1, PLA2G3, PPP1CC, SLC25A30, LRP8, NPNT, HM13, PAFAH1B1, LCP2, P4HB, PSMC2, VASH2, RRN3, S100A8, GSS, MYD88, NPHP3, SETMAR, MT-ND1, TMEM53, PKN1, SF3B2, RGS4, GPR173, LILRB2, METTL16, GGT5, OPRK1, OR12D2, NDST4, UBE2G2, POLDIP2, TAS2R42, TBC1D4, SLC25A5, POLR3B, OOEP, PCDHA6, NPC1L1, HRK, RAB11FIP3, MN1, PRKAG1, SLC12A5, G6PD, ZNF106, NDRG4, MEFV, ODAD2, POSTN, H2AC25, SRPK3, RNF121, IHH, HLA-F, RTN4IP1, HOXA7, PPIC, POLD3, SNRPA1, STX17, IMPACT, MAGEE1, POLR2E, POU4F2, FCSK, RYK, PLCG2, NCF1, REXO1

Column: peerj-13-20467-s006.xlsx-c5_go_v2023_2_Hs_symbols-Unnamed_645
Genes (244): NCK1, WHRN, TPM4, GGT6, PLA2G2A, RARS2, GPX1, PYGO2, SLC39A10, RARA, NFIX, PABPC1, NFYB, POLR3C, SOX2, ZC3H12A, MYOG, XRCC1, HMGA2, LIPN, TMEM64, LILRB3, NRAS, UPRT, LHFPL5, MYO5A, RRP8, RBPJ, ZNF521, TGM2, RHBDD2, OR5H14, MOB2, H2AX, RASD2, SPPL2A, TRIB3, GOLM1, FADS1, TOX, RNF122, NAIP, IL1A, TBX21, PPID, SFTPD, POU4F1, PLEKHA4, GABARAP, PMFBP1, PLCL2, IKBKB, ITGB1, TBC1D2B, PSMC3, IL7R, NUCLEOLIN, UGT8, TNNI1, FER, PLSCR3, ODAD3, SPDYA, S100A12, HAVCR2, PPM1A, RAB11FIP2, GSDMB, SH2B1, HS1BP3, KDR, LYVE1, S1PR2, TNF, IMMP2L, GPR21, KRT7, PAX6, NGF, SLC2A4RG, PDHA2, POLR2F, TAS2R43, TRIM43B, S100A10, ZDHHC15, OTOP3, KIAA1217, LIMK1, MAVS, HTR2A, SAP30, GRIN3B, KCNA2, SLC12A6, MPHOSPH10, SGPL1, NR1H3, ING5, OPRM1, GNAI3, OR12D3, SARDH, PTGS2, STX18, LATS1, ZFHX2, MNAT1, LRRC24, TERT, N4BP1, NPPA, NOS1AP, PLA1A, RANBP17, S1PR3, PAN2, HGSNAT, VASP, MAP4K2, GPR174, HEXB, SFN, SPCS1, SLC2A6, PLA2G6, PINK1, PLXNA2, METTL3, WHAMM, STAB1, KCNQ2, MYO7A, INSIG1, UBE2K, IGF1R, OR5F1, MYO18A, HMGCLL1, LSM14A, RIN3, SLC30A8, PPFIA1, PACC1, NFATC3, MYOC, LTF, PACRG, SLIRP, PPARA, REST, RING1, LILRB2, NRDE2, S1PR1, LRTM1, UBE2H, SLC25A31, TUBGCP5, ISX, RPH3A, SPRY1, PPP1R12A, RAB11FIP5, RAPGEF4, RETN, NDUFA1, SQSTM1, UBE2D1, IL10, SLITRK1, PLA2G10, STK10, LDB1, KCNH7, PRDM5, HLA-G, HDGFL3, KREMEN1, MED12L, MALT1, PLAC8, LCA5, TLR2, TLR8, SLC1A1, S100A9, TRAF3IP2, RPL31, NDUFS2, OPA1, SNRPB, GRB10, RAP1B, MT-ND2, SPHK1, MAGEE2, PCDHA7, POLD4, IRF2BPL, MMP9, KHDC3L, SLC8B1, H3C12, NPR2, NPNT, SCYGR1, SPIN2B, FOXG1, PURA, SFMBT2, PRKAG2, P2RX7, RHOA, NGRN, PLCG2, RAB3A, WWC1, RABL6, TMEM165, OCA2, PTPRC, SERPING1, GNB2, PAK1, INF2, HTRA2, HOXD3, PPP2CA, PCCB, H3-5, MAP1LC3A, STK4, KRAS, SOX1, LZTR1, HINT2, SYK, HSCB, OSBPL9, MFAP1, SFPQ, VPS13B, GUCY2C

Column: peerj-13-20467-s006.xlsx-c5_go_v2023_2_Hs_symbols-Unnamed_646
Genes (244): NPPB, NHLRC1, HMGCR, S1PR4, SPRY2, KRT71, SLC25A32, PRKDC, HSD17B10, MPV17L2, TLR9, ZC3H8, ZNF592, REXO2, NSG1, GRAP, SSNA1, INCA1, VPS26A, KCNQ3, SYT11, RARRES2, NR5A1, PLA2G2A, KEAP1, SLC1A3, PSMC4, LIN28A, LTK, STX19, VEGFA, H3C13, PPARD, SLC12A7, MFAP2, KRT1, HECW1, PURB, WIPI1, IL11, H3Y1, RFX2, P2RY6, SPIN3, ITGB3, HTR2B, OR2AT4, ODAD4, PLEKHO1, OXSR1, PLAUR, TRIM44, RECK, NPPC, LIME1, GRIPAP1, MNT, RSBN1, SCYGR10, NFYC, RHBDD3, HFE, PNLDC1, SFXN1, TRAF5, RAB3D, POLDIP2, PCSK6, SMAD1, FADS2, TH, MAP4K4, PITX3, NCSTN, RINL, KSR1, HSCB, STAB2, PPIE, SLC39A6, LATS2, MAD2L1, NFATC4, HAX1, RPL28, GUCY2D, GGT7, UQCC3, TUBGCP6, SFR1, RBM24, PLA2G2D, NAGK, PACSIN1, FOXJ1, GOLM2, IKBKE, PML, HIBADH, GOLGA2, SC5D, YBX3, S1PR1, STOX1, GNB3, SIN3A, SLIT1, TBC1D5, HPSE, TAS2R45, IL1B, PTPRJ, GPX3, RAB21, NEDD4, SAA1, LRTM2, PAN3, HTRA3, SOX2, OR5H15, SNRPB2, RIOK1, PDHB, SERPINH1, LCA5L, PAFAH1B1, IRX5, PPM1F, RAB11FIP3, PRKCD, RETN, KIF11, RNF123, PCK1, HACD3, SPDYC, HMGCL, PPP2CB, NUP155, N4BP2L2, MAP2K3, SPPL2B, TRAK1, PBK, S1PR2, ZFHX3, SLC2A8, ZDHHC2, GREM1, WWC2, SOX5, OPRK1, IGF2, INSR, MLH1, MED13, NANP, TMEM98, INHA, S1PR3, UCN, TMEM175, RANBP2, JADE1, MOB3A, PLA2G10, PTK2B, LZTS2, PPHLN1, STK11, HEY1, NFKB1, HMGB1, MAGEF1, POU4F2, OSCP1, GADD45A, NGFR, PLD3, RAB12, POLR2H, LRRC4B, FES, TFAP2B, MYOD1, MT-ND3, GSDMC, NDUFA10, SFRP1, MYO1G, RAD18, UBE2I, KCNA3, SLC9A1, LDLR, NPS, UBE2D2, OR13A1, SAP30L, TLX2, TRIM10, SPCS2, ING1, RPL32, GPR183, S100A7, MRGPRX1, KCNH8, HLX, TPPP, SLC30A9, POLR3D, TNNI3, ULK1, PLD4, TNFRSF10A, LILRB4, LIMA1, NCK2, LMO4, TEC, PLXNA3, MEX3D, RHOB, RASGRP1, PLCG1, PCDHA8, PAK4, KIAA0319, SPICE1, MYSM1, SFPQ, GPR22, PPP1R9B, INO80, MCM7, ZC3H14, MAP2K6, SLITRK2, NOTCH1, PABPC4, MYOC, SGPP1

Column: peerj-13-20467-s006.xlsx-c5_go_v2023_2_Hs_symbols-Unnamed_647
Genes (245): MOK, MZF1, RHOBTB1, UBE2D3, MMP14, RASL10B, KHDC3L, SSTR5, TESPA1, RHOA, PABPN1L, PPARGC1B, OR5H2, POLE, MAGEH1, TNFRSF10B, PPIF, SLC31A1, LEP, SLITRK3, PLCG2, LACC1, NDUFA7, UST, GSDMD, SNRPC, TREM2, NPR2, NAA10, HTRA4, JADE2, PCSK9, WWC3, RGN, PPM1E, PRKCQ, SLC30A2, IL17A, TNNT1, SPCS3, POU4F2, HSD17B10, RHBDF1, SARNP, HMGA1, LIN7A, LACRT, PPARA, SMAD2, INTU, NET1, SSTR3, SPIN4, STK16, HAND2, GNB4, MOB3B, RAB33B, VPS26C, VPS54, PARVA, RMND5A, INHBA, POLR3E, KCNIP1, GPX4, PLA2G2E, SOX3, RAB13, NFE2, PDHX, P2RX1, TIMELESS, SLC20A1, HMGCLL1, INPP5K, PLXNA4, PAK1, YEATS4, KIF12, PLD4, PCDHA9, NR5A2, MFAP4, SGK1, HABP4, RIT2, NHLRC3, SCYGR2, SLC17A6, HBEGF, HMOX1, GADD45B, PANK2, HSD17B8, OR5H1, TEX261, NPTX2, PPP2R1A, THBS3, NFX1, PNMA3, PPP3CA, SAP30L, NOTCH2, SAMD14, ING1, SAA1, SGPP2, MAD2L1BP, TXNDC9, PTX3, GRK2, PKP2, TAB2, SFRP2, MED13L, ZFX, PURG, GRHL3, MRPL1, KCNQ5, PRKRIP1, SLC25A33, OR10J5, RASSF2, NHLH1, NPPC, OTOP1, NAGLU, PCID2, PLA2G2D, TMC8, RASGRP1, ZEB1, IKBKB, REXO4, KIAA0319L, TRIM45, ZNF653, SLC39A7, TMBIM6, FGFR1, MAD2L2, SGSM1, RAB44, PTN, WLS, NHERF1, ZDHHC5, PCK2, HIBCH, NCKAP1L, FOXN1, STX1A, GOLPH3, LAX1, GGTA1, PLEK, RSF1, PLK2, ITGA2, LORICRIN, RPS6, LMTK2, UNC119, TPR, PSMC5, OGDH, SLC9A2, TGFA, LRRC8A, RAD51, TRIM11, PLA2G2A, RAP1GAP, RBM3, SART1, RAB11FIP4, LPAR3, RPL34, STIM1, MZB1, MT-ND4, SPDYE1, PACSIN3, TAS2R46, RNF125, OR13C2, GPR21, SAMHD1, GUCY2F, SRC, HTT, SOX6, PACSIN2, SFXN5, RGCC, SPPL2C, NSG2, HMGB2, SCCPDH, IKBKG, HRG, KCNA4, PPP1CC, TNF, MSTN, GRAP2, MFSD8, HEY2, HECW2, ITPKA, KRT72, SERPINI1, OR51E2, MACC1, MAPK1, H3C14, SIRT2, GOLGA6A, UBE2J1, TMEM37, MAP3K14, ZFYVE27, SLIT2, GPR83, RANBP6, ULK2, INHBB, LILRB5, NABP2, MAP2K4, SASH1, POLR2I, M1AP, HMCES, STRADA, NARS1, LSP1, TRDMT1, ME1, LCP1, IL1R2, NDUFA11

Column: peerj-13-20467-s006.xlsx-c5_go_v2023_2_Hs_symbols-Unnamed_648
Genes (244): KCNIP2, PDCD1, HUNK, TNFRSF11A, LCP2, SBK2, PATL1, TPST1, PPP1R1B, KCNA5, PRAG1, PPIG, PLXNB1, IL33R, LAT, LOXL3, NAMPT, INPP5D, UXS1, IL12B, PCOLCE2, POLE2, PANX1, IDE, ING2, IRAG2, UBE2D4, IKZF3, WWTR1, RAP2A, PLK1, ORMDL1, UBE2B, JADE3, FGFR2, HADHA, NIBAN1, RASSF10, OR5H14, RHOBTB2, NEMF, UBE2J2, PTPN11, PLA2G2F, RBM4, PCIF1, HMGCR, SMAD3, SGO2, SLC30A3, GRM2, PSMC6, OLIG1, NIBAN2, RNASEK, TMEM38A, MADD, PML, NAIP, RANGAP1, VEGFA, PPM1F, LRRN1, OR13C3, SART1, KIAA0319, TREM2, MAD2L2, RUVBL1, ZFP36L1, POLA1, SLITRK4, NAF1, HMGB3, NPR1, POLR2J, SSX1, NHLH2, MACROH2A1, NARS2, SIRT7, RPTOR, SERPINI2, MAEA, GRB2, GRIA1, SARS1, ZMYND8, LRG1, TGFB1, SOX6, PPP1R12A, KIF13A, RHOBTB3, RACK1, SGIP1, MT-ND5, RGS2, TLR3, MFAP5, FOXO3, MMP8, PPP1CC, TRIM46, SPPL3, WDPCP, GSN, RAB15, RARA, MOB3C, STIM2, SCIN, GRAMD1A, PARD3, STRADB, FADS3, ME2, ITGA3, MAGEL2, RMND5B, VPS29, RHOQ, PCDHAC1, TNNT2, MAPK12, HSD17B12, NRIP1, HSF1, LEPR, ZIC1, SLC20A2, UNC13A, HMGA2, REXO5, LMBR1, KIAA1549, TLK2, SLC31A2, NFE2L1, MGAM, GADD45G, PYCARD, INPPL1, TAB3, MT-ND4L, KRT73, PLA2G2E, NDUFA12, SLC46A2, SGF29, NPY1R, NANOG, WSCD1, STK17A, SLC17A7, RPL35, PRMT2, STIL, MORF4L1, NETO1, RAB4A, SPDYE10, HAPSTR1, OSBPL8, TMEM98, HSD17B8, PLXNA1, TFRC, NUCLEOLIN, HEYL, HERC1, PACSIN3, TRIM13, OTOP2, PPARD, RAB11FIP5, SLC25A34, SOX9, PARVA, PCSK9, RHOA, NAGK, TMEFF2, IL17F, MED14, SPINK1, LDLR, NTRK1, LTB4R2, GPR27, HCAR2, LIN7B, P2RX2, TAS2R5, PLCL2, GUK1, LRP2, TF, SH3YL1, POLR3F, YJU2, H3C15, MAP3K5, RAD51D, HIF1A, SCD, NOTCH3, TNFAIP6, RP9, STX1B, SGSM2, INPP5K, MAP2K6, PPP2R2D, KIAA1755, GGTLC1, ZNF804A, NAA80, RNF126, SBF2, SASH3, SPG11, GOLGA6B, SRSF6, SARM1, OR5H6, PLAC8, SCYGR3, GOLPH3L, MRPL10, ZXDA, SNRPD1, HMGB1, GNB5, ITPR1, LAG3, PABPC1, PDK1, SLIT3, PRKD1, GPT, SLC9A3, RASSF5, HMOX2

Column: peerj-13-20467-s006.xlsx-c5_go_v2023_2_Hs_symbols-Unnamed_649
Genes (241): SLC30A4, SLITRK5, SATB1, NUDT21, MED15, NASP, SLC4A2, SASH3, PLK2, SOX9, LYN, POLE, YY1, GNG10, TMEM38B, RAB1A, NEURL1, SULF1, NEUROD2, SCN1A, FADS6, LEP, MAGEA1, NAGLU, RUVBL2, MAD1L1, SCAP, ITSN1, TGFB2, GRIA2, PDCD1LG2, P2RX3, ZFP36L2, SCD5, SH3BGRL3, MT-ND6, KIDINS220, IFI16, RRM1, SPDYE11, SBNO2, TRIM14, MAP3K7, RHOB, PRLR, KIF14, SPINK2, MON1A, SLC9A4, ORMDL2, ASPNAT, SSX2IP, IL10, SYAP1, H1-7, SGSM3, NABP2, SKP2, PATL2, RPL35A, NKX2-5, HUS1, IL1RN, LAMP1, RB1, VCP, RPF1, PANX2, PPP2CA, OR5H15, ST14, XRCC2, LRRC26, PCYT1A, NPR2, TRIB3, WSCD2, NIBAN2, PLXNA2, GPR3, LGALS9, SCG2, PLA2G3, INS, GRAMD1B, KRT74, PARD3B, NFE2L2, FGFR3, RBP4, PDCD4, PCSK1, OSM, TNF, MORF4L2, INSC, PTPRN, KIF13B, POLE3, HMGB2, LRG1, NOTCH4, POLR2J2, RAD51B, GRM5, PSMD1, ROCK1, VPS35, RAN, STK33, PPP1R9B, MAL, NIF3L1, OTOP3, RHOXF1, RBM4B, GGTLC2, MAP2K5, PRICKLE4, LMBR1L, RHOC, TGFB1, HMGCS1, SPART, HBE1, PLAT, IL18, LRP2, HCLS1, HOOK2, MRPL11, LRRN3, PLXNB2, GAL, SCYGR4, MAGEA2, PARN, RIC1, ING3, PAFAH1B1, PLA2G5, UBXN2B, TMEM14A, TAP2, TLR4, TNFRSF11B, MMRN1, OR13C4, HMGB1, PLD2, RGN, SPRN, OLIG2, GPT2, GOLT1A, RAP2B, HSD3B1, SETD6, RAB4B, ZPR1, RANGRF, UBE2E1, GSTP1, FOXO4, SCIN, WDR19, NDUFS4, NTRK2, PRMT6, NDUFA13, HMGCS2, NPY2R, HAS2, TAS2R50, PDK2, SNRPD2, GREM1, SLC22A1, MGAT3, RARB, RB1CC1, STX2, ZXDC, MT-ND5, MEF2C, SLC17A8, HINT1, KCNIP3, NANOG, NAPEPLD, PCDHAC2, UBE2K, KCNA6, GOLGA6C, PPP3CA, PPARG, JAK2, SMAD4, RNF128, SLC25A35, MAPK14, RAB15, MAP2K7, VEGFB, TRIM47, TRIM67, LDLRAP1, TFR2, PPIH, LATS1, UNC5A, PAX2, HSPB1, HSP90AA1, SGK1, ITGA5, NMNAT2, POLR3G, NR2E1, PAFAH1B2, TNNT3, RHBDD1, LIN7C, PPP1R16B, RAB12, SLC34A1, HHIP, TNFSF11, SH2B2, STK17B, MICAL1, PNP, TPST2, ZNF804A, ZMPSTE24, IRF8, SLITRK1, SIK1, NAV3, HES1, H3C2

Column: peerj-13-20467-s006.xlsx-c5_go_v2023_2_Hs_symbols-Unnamed_650
Genes (244): ITCH, SLITRK2, UBE2G1, MRLN, SCARB1, RANBP1, KRT75, LRRTM1, TFRC, PIWIL1, GGTLC3, KIF13B, POLR1H, TREX1, RNF13, TNFSF15, STARD10, SPHK1, SCGB1A1, HDAC10, NUMB, MIB1, GPX1, PLEKHA1, NAIP, NFE2L2, LRRC38, HMGN2, TLR6, PCYT1B, NCBP1, RTN1, SNRPD3, RPL36, PANX3, ZBTB7B, MEN1, PRNP, PPIL1, NIPBL, P2RX1, VEGFC, PARD6A, SCO2, LBP, NUFIP1, SHISA5, PPP2R2A, TNFRSF14, MT-ND6, FAH, MAP3K5, GOLT1B, SULF2, NLGN4X, H6PD, PSMD10, RAG2, RHOD, PCM1, HPD, PAX8, STOX1, ZNF212, RAB5B, TBK1, ING4, GRIA3, LATS2, PAIP1, RBM24, IL2, RILP, LEPR, HCFC1, RAB21, TMEM63A, NOX4, HMGB2, MAP3K10, PLXNB3, POLR3H, SPIRE1, PPP1R35, PLAU, MOS, INSRR, OR13C5, NR2E3, PDCL3, GZMB, POLR2J3, RIDA, IL12A, TGFBI, ORMDL3, LEP, OR5H2, TMEM182, OR5I1, PRMT7, FOXP1, NBN, MAP4K2, MAD2L1, WDR74, KIF14, SLC18A2, SLC31A2, NOCT, TRPC5, NEUROG1, PPP2R5A, PDGFA, MRPL12, LIPE, GAPDH, PLA2G4B, TNFSF18, PAK1, SIRT1, LYST, SH3BP5, POU2AF1, PLPP7, TRIM48, STAT1, ITGB1, H3C3, SATB2, MAPK15, NCOR1, JARID2, LPAR1, PLXNA3, YAP1, TMEM100, GPR55, OLIG3, PCDHB1, SYK, PPARGC1B, PLAAT4, PPP5C, KIF17, TRIM15, RYBP, HSP90AB1, SEMA3A, NFE2L3, SLC9A5, INSIG1, IL1A, P2RX4, NPY5R, VPS9D1, GRIK2, RBM8A, HES5, TOMM70, SLFN11, SPDYE12, OTUB1, LGMN, MED16, SLC34A2, WHR1, PLK3, POLE4, RPS6KB1, SCARA3, ULK4, PRIMA1, NEDD9, NPTN, RNF11, RAP1A, MAGEA2B, HSD3B2, SCN1B, XYLT1, HCRTR1, TRIM13, RCN3, SCIMP, HSPD1, SLC25A36, KCNIP4, VPS35L, SLITRK6, HIF1A, POLA1, RNF14, PPP2R1A, HMGCS2, AFG2A, GOLGA6D, HYAL2, NDUFA2, MICAL2, LRP5, SH3BP1, PDK3, UBE2L3, SPTA1, GRAMD1C, MTARC1, LRP2, MAGEA3, PTTG1, SFN, MNDA, RARG, NAF1, PDCD10, NBL1, ITSN2, SMAD5, STX3, KIFAP3, RIMBP3, KCNA7, GRM6, NIN, TGFB2, IFI27, GNG11, SQSTM1, RAB13, RBX1, SLC22A17, RAP2C, UNC5B, TAS2R60, HNF4A, ZMIZ1, RPF2, SH2B3, SLC7A1, SCYGR5, RHOJ, MALT1, FGFR4, HK2

Column: peerj-13-20467-s006.xlsx-c5_go_v2023_2_Hs_symbols-Unnamed_651
Genes (238): KIF1A, WDTC1, UBE2G2, NCF1, HPN, HCLS1, MAGI2, TNFSF4, RAI1, GRB10, KIF15, MAD2L1BP, SCARB2, RNF6, TLR9, STK24, LGALS3, TREX2, PCNT, IL20RB, NEK10, HOMER1, RIMBP3B, SMAD3, MANF, OSBP, LEPROT, NUP107, LIF, PPP3CA, IL1B, NCK1, RHOF, TBXA2R, PCSK9, NBN, SLC25A37, HCST, INTS13, MTARC2, TRIM49, POLR3A, IFI6, STRA8, PAXIP1, SIRT2, NCAPD2, GAS1, SEMA3B, TMEM134, PLA2G4C, HIPK1, PPP5C, PPP6C, VEGFD, SCRIB, SHQ1, LPAR2, SCGB1A1, ZNF335, TGM2, PARD6B, SLK, LMO7, P2RX5, MT3, SH3BP4, HYKK, NDUFA3, NLRC4, YBX3, PTX3, ZNF385A, RAP1GAP2, SPEF2, GRINA, TNFRSF1B, SCAF4, PROX1, UNC5C, MAPK3, SUSD1, TNKS, MERTK, GZMM, MRE11, TMEM63B, UBE2L5, SLITRK3, PSMD11, PPBP, NR2E3, SNRPE, SPDYE14, RASA1, NCBP2, MAGEC2, GPR68, PDK4, KIT, NOD2, POU4F1, USP33, FAHD1, ITGB3, TPM1, NANOS2, PCDHB10, RBM4, SLC35F6, PSPC1, KRT76, RAP1GDS1, MRPL13, POLG, HSPG2, RAB25, RNF14, ITGA2, RAB5C, RIC8A, SMAD9, PPP3R2, SLC23A1, PLK2, RPL36A, RCHY1, SDHA, PAN2, ING5, MID1, SHLD1, NOX5, RTN4R, STAT5B, SFRP4, SLC34A3, GRM7, STOML3, INSM1, RIPK1, SMARCA2, SAFB, SCYGR6, IL12B, PLXNC1, H3C4, NR2F6, SPI1, LYVE1, PLXND1, RAB14, STX4, SDCBP, XYLT2, LRRC52, FGR, SH3GL2, HNF4A, FPR2, HNRNPA0, POLR2I, RC3H1, LRP4, MAP3K7, OCA2, SREBF1, SCN2B, NKAP, TRIM21, HDAC2, TMEM39A, NR1H4, SPTB, ZC3H12A, HSDL1, TAB1, MAPK14, RAB27A, TGFBR1, GOPC, POLR3K, P2RX2, JDP2, HMHB1, PCYT2, GNG12, NF1, PLAUR, REN, TRPM2, LRP8, GRIA4, PDE12, PRKAR2A, JAK2, SLC18A3, OPALIN, KCNAB1, HMGB1, XXYLT1, PLG, NKX2-1, GIGYF2, LRRTM2, OR5H6, GOLGA8A, THEMIS, RNF130, SLC9A6, HMCN2, SPIRE2, POLR2K, RSPO1, NGDN, PIWIL2, IPO11, PLXNA3, HSPA1A, RPL10A, MED17, MPL, VPS37A, KCNJ1, LDLR, TRIM17, PDGFB, RAX, LAX1, HACL1, PLXNA4, PALLD, OR5J2, OTUD5, PPP2CA, TAS2R7, PPIL3, NDP

Column: peerj-13-20467-s006.xlsx-c5_go_v2023_2_Hs_symbols-Unnamed_652
Genes (240): TAS2R8, KRT77, GPHRA, KITLG, WNT1, LPAR3, ZNF683, TGFBR2, SCIN, NOLC1, POLR2L, LILRA2, SCAF8, POU4F2, STC1, SIGLEC15, LEP, SHLD2, NF1, XYLB, RELN, ITGB4, SPINT1, HDAC1, HDAC3, NCKAP1L, LCK, LRP5, IL22, NDUFA5, PDE1B, IL12RB1, GRM1, TMEM38A, P2RX6, NAT10, NDUFAB1, RAPSN, MAP2K1, SVEP1, GJA8, SEMA3C, H3C6, NR3C1, TRIM21, MAGEF1, UVRAG, SCN3B, PRKCD, MAP2K3, PAN3, RIMBP3C, TRIM32, PPP3CB, MAPKAPK2, KCNJ10, KIF1B, RAX2, SLC9A7, IL2, MID1IP1, HNRNPUL1, TENT5A, OCRL, TRIM22, RNASE1, RAB26, UBE2H, THEMIS2, TRIM2, YIF1A, GORAB, NOD1, LIF, POLR2K, PCDHB11, RHOG, HMGCL, GRB14, HMGB1, SIRT3, HOMER2, STRC, NKX2-8, SMAD7, FAR1, NR4A3, HADH, PPIL6, POU3F3, PRR7, SNRPF, NCAPD3, SIM2, INHBA, SH3RF1, RTN4RL1, HMOX1, GAS2, KIF20B, SPO11, P2RX2, PLPP4, PLPP1, SFRP5, YY1, POLG2, TNFRSF4, TNN, RC3H2, LRRC55, ITGA4, P2RX3, PDGFC, SCYGR7, IBTK, HPGD, VPS37B, SLC24A1, RAPH1, MTHFR, SPHK1, LEPROTL1, MET, SRC, TOM1L1, TRIM49B, SLC1A1, PDGFA, NFAT5, RNF144A, GNG13, MR1, RAB15, TMEM67, RAB6A, PML, PDCD6IP, PRDM1, NFIA, PANX1, NR4A1, KCNAB2, MTA1, MTCP1, SREBF2, NCAPG2, LRRTM3, HSPA1B, SCIMP, MAP4K1, FICD, RPL11, PLXND1, RCOR1, SMARCA4, THBS1, NCK2, SAMD1, GRP, HSPH1, RIN2, HSDL2, PDXK, GRID1, TMEM63C, PTBP1, PPP2R5B, IPO7, PARD6G, SMYD3, SMAD3, PLXNB1, RLIM, ROBO2, NPLOC4, PUM1, SEMA3A, FRMD5, RPL36AL, RNF133, KALRN, MAD2L2, SPDYE15, NGRN, IFNG, SDC4, SLC36A1, MAPK8, OTC, OR5K1, UBE2L6, UNC5D, STX5, HIPK2, MACF1, REST, LRRC7, STK25, MRGBP, IPO13, JMJD1C, GOLGA8B, IL23A, PIWIL3, PQBP1, MED18, POLR3B, OPHN1, RUBCN, TAB2, PBX1, SLITRK4, NCK1, TMEM184A, HRAS, NUP133, MRPL14, PDE4B, LPAR1, PRAP1, NKRF, PSMD12, PPARG, PLA2G7, PLCB2, RAB27B, RASD1, TRPV2, RAPGEF6, STXBP4, SDHB, SLC35G1, PPM1E, PDE4D, SLC25A38, KIF16B, DRC11, VTN, ZCWPW1

Column: peerj-13-20467-s006.xlsx-c5_go_v2023_2_Hs_symbols-Unnamed_653
Genes (237): RETN, XYLT1, SEC14L1, PLXNA3, TNR, SMAD7, SEMA3D, NCKAP1L, POLR3C, LPAR4, TRIM21, HSPA4, TRIM23, SELE, TMEM38B, SPHK2, HMGCLL1, RNF144B, WNT11, UBE2M, MRPL15, INHBB, MAPKAPK2, IPO4, STK26, MAPK1, PREB, LRP6, RNASE10, IL23R, NF2, PLXNB2, SPOCD1, OR13C8, NR5A2, SWAP70, NUP153, GRM2, RPL37, MFHAS1, NREP, RCC1L, SIAH2, POU3F4, SEMA4C, RPL14, SPDYE16, NKX2-1, PARVA, MAPKAPK5, YIF1B, PARP3, NDUFA6, HDAC2, MALT1, RUFY1, SHLD3, SIRT1, TRIM49C, NCK2, TRIM22, NFATC4, RASSF5, HP, KL, PDCD10, TRIM72, HPGDS, ITGAL, UBE2I, RNF135, PRRC1, GRID2, PDGFB, PDE4D, SMARCA5, SLC1A2, NCR1, PRDM14, MTOR, THY1, HADHA, HLTF, LTA, SLC38A3, STX6, OTP, KIF26A, HDAC6, GPHRB, RARA, USP33, MAP2K5, PDE2A, IL13, IDNK, NKX6-1, SMARCA2, MAEL, TMOD1, HRC, MTARC1, POU4F2, GSG1L, LRRC8A, PDPK1, TAFAZZIN, MRGPRX2, LHCGR, HOXA11, SPINT2, IFT172, GORASP1, MED19, PPP1R14B, OLR1, MAP2K2, PPARG, MACIR, FSCN1, RAB7A, PLAA, GNG14, PIWIL4, NRCAM, RAB17, SLC9A8, SCN4B, RHOH, UXT, SRP14, PRKCG, DRC11L, SCP2, IL22RA1, GAS6, SLITRK5, SIRT4, MID2, LETM1, P2RX4, H3C7, TNFSF13, RAB29, JUN, PTPN13, NAV3, RMND5A, PLD1, LPAR2, PRC1, SNAI1, PPM1F, ROCK1, RTN4RL2, PDGFRA, WDFY2, NPM1, LCP2, POLH, SCGB1A1, LILRA5, LRTM2, TOPORS, KIF17, FAR2, P2RX1, RET, POLR3A, SCYGR8, PPP1R9B, STK4, PRKAA1, SART3, SUSD2, PCDHB12, IL23A, SH3BP4, NHLRC1, HOMER3, TF, IZUMO1, PYGO1, SDHC, NCOA1, ZFP36L1, HYAL1, SLC24A2, HOATZ, H2BC1, TRPV4, VPS37C, RELA, SRMS, TPCN1, RAB27A, KRT78, SLC25A39, NFIB, MTMR9, HSH2D, TAS2R9, NR3C2, GLCE, POLR2L, TGFBR3, KIF1C, RASD2, PLSCR1, KCNAB3, PSMD13, NIT2, ZP3, PDXP, POF1B, NCAPG, GRB2, KCNJ11, TICAM2, PANO1, RBAK, RLN2, RNF114, SLC36A2, KCMF1, P2RX7, SNRPG, ZMPSTE24, NOG, SIMC1, IQCB1, FIGN, P2RX3, RAPSN, OR5K2, OR5I1, TMEM192

Column: peerj-13-20467-s006.xlsx-c5_go_v2023_2_Hs_symbols-Unnamed_654
Genes (235): RASEF, SEMA6A, KIF5A, TRIP4, SYT1, SDHD, HOMER1, NBDY, TRIM34, MRNIP, P2RX4, SELENOK, LEP, SLC1A3, KLF10, MTARC2, RNF168, NGF, RAB1A, RAB2B, RARB, PDGFRB, SNAI2, SLC25A4, SCRT1, FARS2, PDGFB, RUFY2, WNT2, MRPL16, SCN5A, LOC100533997, PMS2, STX3, LTBP3, IFNA1, SH3BP5, TIMD4, LETMD1, PPARGC1B, STX7, MED20, RMND5B, PSMD14, OR13C9, SCUBE2, MACO1, MAPRE2, HMOX1, VPS37D, IL13RA2, MAN1A1, ROCK2, POLI, PLXNB3, SELE, SPRED1, RNF138, VCP, YIPF6, LRRC8B, USP9X, RAB9B, HDAC3, PEMT, HMCN2, RPL26, H2BC10, RAB27B, LPAR5, LTA, STRC, POLR3B, XYLT2, SIRT6, RNF151, FSCN2, GORASP2, POU4F1, PER2, PRDM7, IL34, KIF18A, MTR, GRM4, TNFRSF1B, NKX2-5, WEE2, RBPJ, NRAS, SLA2, ZP4, UBE2J1, SPTBN2, KCNB1, KIF20B, RHOJ, TRIM27, GPRASP2, PLD6, PYGO2, IPO5, PPP5C, GATA1, NCR3, TFEB, SPPL2C, PRKACA, MAPK14, TPCN2, IZUMO1R, OR5K3, NFE2L2, THBS1, NLRC4, RELN, LILRB2, HSPA5, SRP19, POLR3K, PPARA, NHLRC3, NOLC1, OR5J2, MAP2K7, SMARCA4, TSKU, KCNJ12, PREX1, PARVB, P2RX7, RASSF1, ZMYND11, ZFPM2, KRT79, RPL37A, OTX1, SNAI1, ST14, NRG1, SEMA3E, SPDYE17, SIRT1, TRIM22, TOB1, P2RY6, IL25, SLITRK6, HOXB7, PDCD6, PARK7, TNFSF18, TAOK2, HDGFL2, NRDC, SHPRH, GRID2IP, SMARCB1, SLC9A9, HSD11B1, SATB1, HRG, TICAM1, GLS, MAPKAPK3, PRKCH, DRC9, PPP2CA, SIPA1, LIPA, MAX, INPP5D, MFSD2A, SLC39A10, GNG2, RNASE11, OPRD1, PLEKHO2, HSP90AA1, TMOD2, NDEL1, RNF213, TNF, NDUFA7, POLR3D, HARS1, PATJ, RUFY3, PTPN6, NCAPG2, PLCG1, SLC36A3, FIGNL1, TP53, HPGD, LSR, MS4A1, LPO, MAPK13, TCAP, PRKAA2, IRF1, STK3, ITGAM, NLGN1, SVIL, P2RX5, PDIA3, JUNB, SLC24A3, PRDM5, IL22RA2, GSK3A, GRB7, PRSS22, POSTN, RCHY1, HES1, MTSS2, NUP155, UBE2N, PCDHB13, RGCC, RB1, MISP, NUCLEOLIN, IBSP, PLXNB1, RFX3, NSUN3, H3C8, KCNA1, TRIM49D1, IFT52, NFIC
